Paper: PMC11150407 (part 15 of 37)
Gene lists read by software from the paper's tables and supplementary files (Rummagene). Names were converted to human gene symbols, whatever the organism studied; row order is not kept.

Column: 41467_2024_48953_MOESM6_ESM.xlsx-Table_S3-4-Unnamed_65
Genes (162): ABCC1, ACACA, ACTC1, AKT1S1, ALDH3B1, ALDH3B2, AMPD2, ANAPC11, AP2A2, APC2, ARPC1A, ATG5, ATP5F1D, ATP6V0A1, ATP6V0A2, ATP6V1C1, BCL2, BCO1, BRAF, BTK, C2, C3, CACNA1C, CACNA1D, CACNA1F, CACNG7, CCL22, CCL26, CCNA1, CD22, CDKN1A, CHPT1, CLCA1, CLDN10, CLTC, COL4A2, COL4A4, COL4A5, COP1, COX6C, CREB1, CREB5, CSH1, CTBP1, DLG1, DMD, ECI2, EIF4G3, ELOB, F11R, FCER2, FCGR1A, FGF10, FGF8, GABRG2, GNAI2, GNAQ, GNAS, GNB4, GNG11, GNG12, GNG13, GRIN2A, H3-3B, HBEGF, HLA-DMA, HLA-DPB1, HLA-DQB1, HLA-DRB3, HLA-DRB4, HLA-E, HMGCR, HMOX1, HSPA8, HTR1B, IGF2, IKBKG, IL12B, IL3, IL6, INPP5E, IRAK1, ITGA2, ITGAM, ITPR3, JAK3, KAT2A, KCNJ14, KCNJ6, KCNMA1, LAMA3, LCP2, LPAR1, LPL, LSM7, MAOA, MAPK3, MAPK8, MAPK9, MGST1, MKNK2, MLKL, MYD88, NDUFC2, NFATC2, NFKBIB, NXF2B, OR4S2, PDE1A, PDE2A, PDK1, PFKP, PIK3CB, PIK3CD, PIK3R1, PIKFYVE, PLCG2, PLD2, PNLIPRP1, PPP3R2, PRKACA, PRKACB, PRKAR2B, PRKCA, PTGS2, PTPRF, RAC3, RPL30, SCN2A, SEL1L2, SKP1, SLC2A4, SLC38A3, SLC6A5, SMAD2, SMAD7, SOX4, SP1, SPDYE2B, SRC, SUPT20H, TAB2, TCF3, TCF7, TGFBR1, TLR2, TLR4, TLR5, TNFRSF1B, TNFSF11, TNNT2, TRAF6, TRPC6, TTF2, TYK2, UBA1, VARS2, VEGFA, WAS, WNT2B, WNT8A, ZNF248

Column: 41467_2024_48953_MOESM6_ESM.xlsx-Table_S3-4-Unnamed_66
Genes (153): ADH7, ALDH3B1, AP2A1, ARF5, ARHGAP17, ARPC3, ATF4, ATG5, ATP5F1E, ATP6V0A4, ATP6V1B1, ATP6V1C2, ATP6V1H, BDKRB2, BIRC3, BRAF, CACNA1C, CACNA1D, CACNA1F, CACNA1S, CACNG8, CAMK2A, CAMK2G, CCNB2, CCR2, CD247, CD40, CLTB, COL4A4, COX10, CPLX4, CTNNA3, CYP27B1, CYP4A22, DCP2, DLAT, DUSP5, EIF4A3, EIF4G2, ELK4, ERBB2, F2, FBP1, FBXO25, FGF10, FGF9, FYN, GABARAP, GABBR2, GABRA1, GALR3, GDF6, GMPS, GNAI3, GNAO1, GNAQ, GNB1, GNB4, GNG10, GNG12, GNG13, GP5, GRIA4, GRIN2B, GUCY1B1, GYPA, H2AC25, HLA-DPA1, HLA-DRB3, HSPA2, HSPG2, IL12A, IL16, IL1B, IL5RA, INPP5F, IRAG1, ITPR2, LAMA2, LCN2, LILRB5, LTA, MAP2K2, MAPK1, MAPK3, MAPK8, MEP1B, MMP14, MOB1B, MS4A2, MYL6B, MYLK4, NDUFC1, NFATC1, NFKBIA, NFKBIB, NKX3-1, NME4, NOTCH3, NPY, NUDT7, OR2AG1, PDE10A, PDGFA, PDGFD, PGR, PIK3CA, PIK3CB, PIK3CD, PIK3R3, PLAT, PLCB3, PLD1, PPP1R1A, PPP3CA, PRKACA, PRKACB, PRKAR2A, PRKCA, PRKCQ, PRPF4, PSME1, PTK2, RAC1, RAC3, RARA, REL, RIF1, RPL32, RPS6KB2, SEMA6A, SKP2, SLC4A4, SNU13, SOS2, STAT5A, TAS2R20, TLR2, TLR4, TNFRSF1A, TRPM7, TTF1, TTN, UBE2G1, UBE2J1, UGT1A8, VANGL2, VAV1, VCAN, VTN, WNT6, ZMAT3, ZNF124

Column: 41467_2024_48953_MOESM6_ESM.xlsx-Table_S3-4-Unnamed_67
Genes (150): ACTC1, ADH4, AIFM2, AMPD3, ANAPC5, ARPC4, ASGR2, ATF4, ATP6V0A2, ATP6V0A4, ATP6V1B2, ATP6V1C2, BIRC2, BPNT2, BRAF, C2, C3, CACNA1B, CACNA1D, CACNA1S, CACNG2, CBL, CCNB1, CD14, CD247, CD3G, CDC7, CLDN10, CLDN11, CLDN16, CLTA, COL4A5, COX5B, COX6C, CREB5, CRHR1, CTNNA1, CYP3A4, DDO, DDX6, DUSP6, EIF4EBP1, FADD, FBP2, FCGR2A, FGF2, FLOT2, GABARAP, GALR2, GK2, GNAQ, GNAS, GNB1, GNG12, GP6, GRB2, GRIA4, GRIN2A, GSTT1, GTF2H2C, HLA-DMA, HLA-DPA1, HLA-DRB4, HLA-F, HRAS, HSPBP1, HTR1A, HTR2A, IFNA21, IFNAR1, IGF1R, IKBKG, IL1B, IL20RB, INS, IRF1, IRS4, ITGB5, ITPR3, JUN, KCNJ2, KCNJ9, LDHC, LEPR, LYN, MACROH2A2, MAP2K3, MAP2K6, MAPK1, MAPK3, MAVS, MDM2, MGLL, MMP17, MRAS, MT-CO3, MYLK, NCOA2, NDUFC2, NFKBIA, NTNG1, NXF2B, OGT, OPRD1, OR4S1, OSMR, PDE1C, PDGFC, PDGFD, PGK1, PGM2, PIK3CA, PIK3CB, PIK3R1, PIK3R5, PIP5K1A, PLCG1, PPP3R1, PRKACA, PRKACB, PRKCZ, PRPF3, RAB5C, RHOA, RIMS1, RPL35, RPS6KB1, SIRT1, SLC4A5, SLC8A1, SMAD6, SMG5, SOS1, SOS2, SRC, STING1, TAB1, TAB3, TLR3, TNFRSF12A, TNFRSF1A, TRAF6, UGT1A6, UGT1A7, VANGL1, VAV2, WAS, WASL, WNT11, ZNF486

Column: 41467_2024_48953_MOESM6_ESM.xlsx-Table_S3-4-Unnamed_68
Genes (149): ABCB9, ACADM, ACTG2, ADCYAP1R1, AGPAT3, APOE, ARF3, ARPC2, ARPC4, ATF4, ATP5F1A, ATP5F1E, ATP5ME, ATP6V1F, BCL2L1, BCL3, BIRC2, BIRC3, BRAP, C3, C5, CAB39L, CACNA1A, CACNA1E, CACNA1F, CACNG7, CAMK2B, CBL, CCL21, CCL25, CCR1, CCR8, CD3E, CDC6, CDH17, CDK4, CGA, COL2A1, COL4A6, COL6A3, CSF1R, CTSB, CXCL8, CYP3A5, DIS3L, DLG2, DUSP3, DVL1, EMG1, FASLG, FOSL1, FZD3, GABRA6, GADD45B, GALR1, GATA4, GIT1, GNAI3, GNAS, GNB3, GNG13, GP9, GRB2, GSK3B, H2BW1, HLA-DRB1, HLA-DRB3, HNRNPA1L2, HRAS, HTR2B, ICAM1, IFNA10, IFNGR1, IGF1R, IKBKB, IKBKE, IKBKG, IL12B, INPP5K, ITGB7, ITPKA, ITPR1, KCNJ5, LAMA5, LAMC1, MAP2K7, MAPK3, MBL2, MMP16, MRPL19, NCOA1, NCOA3, NDUFC1, NFKBIA, NFKBIE, NME6, NOTCH3, NUDT12, NXT1, OR2AG2, PDE3B, PDGFB, PGM1, PIK3CA, PIK3CB, PIK3R1, PIP5K1B, PLAT, PLCB1, PLCG2, POP7, PPP3CB, PRKACA, PRKACB, PRKACG, PRKCQ, PTPRC, RAC1, RAC2, RAC3, RASSF5, SCN1A, SESN2, SKP2, SLC17A6, SMAD9, SOS1, STAT5A, STMN1, SULT1A2, TAB3, TCF7, TFAP4, TGFBR2, TIMP1, TNFRSF1A, TNNI3, TRADD, TRPM2, TTR, UBE2J2, UGT1A5, VAMP2, VAV1, VAV3, VEGFA, WASL, WNT2B, ZNF484

Column: 41467_2024_48953_MOESM6_ESM.xlsx-Table_S3-4-Unnamed_69
Genes (143): ADA2, ADH5, AOX1, APBB1IP, ARF1, ATG5, ATP5F1B, ATP5F1D, ATP6V1C1, BCL2, BIN1, BIRC5, C5, CACNA1C, CACNA1D, CACNA1F, CACNG3, CACNG8, CAMK2D, CARD9, CCL20, CCR5, CD1E, CD3D, CD40, CDK2, CLCA4, CLDN10, CLDN15, CNGB1, COL4A4, COL4A6, COX7C, CREB5, CSNK2B, CYP11B2, DNM1L, DVL2, EIF4E, ELOC, ENO1, FCGR2B, FGFR2, FLOT1, FRMD6, FXYD1, GABRA5, GNB2, GNG12, GNGT2, GRIA3, HLA-DRB1, HMGCL, HSP90AA1, HSPH1, IFNAR1, IFNAR2, IFNG, IFNGR2, IL10RB, IL12A, IL17F, IL1A, IL6, IRF9, ITGB2, ITGB4, ITK, ITPKB, JAK2, JUN, KCNN2, KMT2A, LAT, LDHB, LITAF, LY96, MAP2K1, MAP2K7, MAPK1, MAPK3, MAPK9, MT-CO2, MT-CO3, MYLK, NCOA1, NLK, NOTCH4, NPPC, NXT2, OR10G3, PDE1B, PDGFA, PDGFD, PDGFRB, PIK3CA, PIK3CD, PIK3R2, PIK3R3, PIP5K1B, PKN1, PLCB2, PLCG1, PLD4, POLK, POM121, PPP2CA, PPP3R1, PPP3R2, PPY, PRKACB, PRKACG, PRKCZ, RAC2, RAP1A, RHOA, RPL34, RRP7A, RUBCN, SAE1, SEMA6B, SESN3, SIGLEC1, SKP1, SLC17A7, SLC44A4, SLC8A1, SMC1B, SNRNP200, SOX2, STAT5A, TAB2, TCF7, TH, TLR4, TMPRSS2, TMSB4X, TRAF6, TTI1, UBC, UGT1A4, VAV2, VEGFB

Column: 41467_2024_48953_MOESM6_ESM.xlsx-Table_S3-4-Unnamed_70
Genes (148): ACADL, ACTR3B, ADIPOR1, AGPAT4, AKT1S1, ALOX12, ARHGEF1, ARPC1B, ARPC2, ATF4, ATP5F1C, ATP6V0A4, ATP6V1A, ATP6V1H, ATXN3L, BIRC3, BIRC5, BMP4, CA2, CACNA1B, CACNA1G, CACNG1, CACNG4, CACNG7, CAMK4, CCR1, CCR4, CD14, CD3G, CD40LG, CDK1, CDK6, CFLAR, CGA, CHUK, CKS2, CLDN14, CLDN16, COL6A2, COX6C, COX7B, CSF2RA, CTSW, CXCL8, CXCL9, CXCR4, DCN, DLG3, DUSP4, DVL3, EDN1, EGLN2, ELK1, ENO2, FADD, FCGR2A, FXYD2, GAB2, GABBR1, GABRA4, GADD45A, GAR1, GAST, GCM2, GNAO1, GNB5, GNGT1, GRB2, GRIA4, HESX1, HLA-DRA, HMOX1, HSP90AA1, HSP90AB1, IFNA21, IGF1R, IL10RA, IL12A, IL13, IL1B, IL3RA, IL6, IRS1, ITPR2, JAK2, KAT5, KMT2D, KRAS, LAMA4, LAMC3, LAT, MAPK1, MAPK8, MDM2, MMP14, MRPL17, MT-CO1, NDUFS8, NME1, NOTCH1, NOTCH3, NXF2B, OR10G2, PCLO, PDE1A, PDGFRA, PI4KB, PIK3R1, PIK3R2, PIK3R3, PIP5K1C, PKN3, PLCB3, PLCG1, PLCG2, PMAIP1, POLK, PPP3CC, PRDX5, PRKACA, PRKACB, PRKACG, RAB5A, RAC1, RAC2, RHOA, SGCG, SHANK1, SLC44A5, SLC45A3, SMC1A, SMG1, SRC, SULT1A1, TAB2, TCERG1, TCF7, THBD, THPO, TK1, TLR2, TPO, TRPC4, TUBA1A, UGT1A3, VAV3, WNT2B, ZNF480

Column: 41467_2024_48953_MOESM6_ESM.xlsx-Table_S3-4-Unnamed_71
Genes (149): ACACB, ANAPC13, ARHGEF1, ATP5F1E, ATP6V0A1, ATP6V1H, BAG1, BAK1, BCL2, BIRC7, BST2, C6, CACNA1C, CACNB1, CACNG5, CALD1, CAMK1, CAMK4, CBL, CCL24, CCL3L1, CCNB3, CCR3, CD1D, CD38, CD3E, CDK6, CLDN15, CLDN19, CLTC, COL3A1, CRK, CSF2RB, CSTF3, CTNNA2, CTNNA3, CTRB1, CTSV, CYC1, CYP2A13, DDX5, DLG4, DUSP1, EEF2K, EGLN1, EIF2AK4, EP300, FGF1, FLT1, FOS, FSHR, GABRA3, GNAI1, GNAO1, GNAS, GNB4, GNG11, GRB2, GSTM5, GUCY1B1, HDAC11, HLA-DQB1, HLA-DRB1, HSPD1, HTR6, IFI30, IFNA10, IGFBP3, IKBKG, IL10RB, IL17D, IL6, ITGB3, ITPR1, ITPR3, JUN, KCNJ9, KITLG, LAMC2, LDHA, LHB, MAP2K6, MAP3K14, MAPK1, MAPK3, MAX, MRPL18, MT-CO2, NCOR1, NCR2, NDUFC2, NDUFS7, NFATC4, NFKBIA, NME2, NOS2, NOTCH1, OAS2, OR1L8, PI4KA, PIK3CB, PIK3R2, PIK3R3, PIP5K1C, PKN2, PLCB1, PLCG1, PLCG2, PLD2, PLD3, PLN, POU5F1B, PPP1CA, PPP2R5C, PRDM16, PRKACA, PRKACB, PRKG2, RAB5B, RAP1B, RAPGEF1, RAPGEF3, RBL1, RHOA, RIMS2, RIPK1, SCARB1, SCP2, SDC4, SEC13, SFN, SGCD, SLC17A8, SLC44A2, SLC6A1, SOS1, TAB2, TFDP1, TGFA, TMSB4Y, TRPC5, UGT1A9, UGT2A3, USP21, UTP14A, VEGFC, WNT1, WNT2B, ZNF34

Column: 41467_2024_48953_MOESM6_ESM.xlsx-Table_S3-4-Unnamed_72
Genes (150): ACAA1, ACTG1, ADIPOR2, ADRB3, AGPAT5, ALDH3B2, AMPH, ATM, ATP6V0A1, ATP6V1B1, ATP6V1C2, ATP6V1F, BAG2, BAK1, BID, BRAF, BUB1B-PAK6, C7, CACNA1D, CACNA1F, CACNG2, CACNG6, CACNG8, CAMK2A, CAMK4, CARD14, CCKAR, CCL23, CCL3L3, CD28, CD37, CD3D, CDIPT, CDKN1A, CDKN2A, CGA, CLDN14, CLTB, COL21A1, CTBP2, CTNNA1, CTSS, CUL7, CYLD, CYP2F1, DUSP2, DYNC1H1, EGLN3, EIF2AK3, EIF4E2, ENO3, FGF2, FMR1, FYN, GAB1, GABRA2, GABRB3, GADD45G, GNAI2, GNB4, GRB2, GSK3B, GSTM4, HDAC10, HLA-DMA, HLA-DMB, HLA-DQA2, HRAS, HSPA6, IFNAR1, IFNAR2, IL10RA, IL12B, IL17C, IL20RA, IRS2, ITPR2, KAT2B, KCNE1, KCNJ1, KCNJ5, KCNK3, KCNMB1, KNG1, LIPE, MAP2K7, MAPK9, MDN1, MGST2, MMP1, MRPL15, MSI1, MYL6B, NCR3, NDUFC1, NDUFS6, NDUFS8, NFATC3, NOTCH2, NT5C1A, OAS2, OR10G4, PCBP1, PCK2, PECAM1, PIK3C3, PIK3CA, PIK3CB, PIK3R2, PIK3R3, PIK3R6, PKD1L3, PLCB3, PLCG2, PLD1, PPP2CA, PPP2R5B, PPP3R2, PRDX1, PRKACA, PRKACG, PRKG1, PSENEN, PTH, RAC3, RAPGEF3, RBL2, RHOA, RIPK3, RPS6KB2, RYR3, SDHD, SGCB, SGK2, SHANK3, SLC44A3, SOCS3, SOS2, SPI1, STING1, STK11, STRADA, TCF7, THBS1, TRPC3, UGT2A2, VEGFC, WNT2, WNT8B, ZFHX3

Column: 41467_2024_48953_MOESM6_ESM.xlsx-Table_S3-4-Unnamed_73
Genes (148): ACHE, ACTG1, ACTR3C, ADORA2A, AIRE, ALDH3B1, APAF1, ASIC5, ATP5MG, ATP6V0A2, ATP6V1B2, ATP6V1C1, ATP6V1D, AVPR2, BCL3, BIRC2, BIRC5, C9, CACNA1C, CACNA1G, CALR, CAMK2B, CAMK2G, CAMK4, CASP3, CASP8, CCL22, CCL4L1, CCNB2, CD36, CDK7, CLDN16, CLTA, COL6A5, CTBP1, CTNNB1, CYCS, DAGLA, DDX5, EDN1, EIF2AK2, ELAVL1, ENO4, FASLG, FCGR2A, FGF1, FGF3, FOS, G6PC2, GATA3, GNA11, GNAI3, GNG10, GNG13, GRM1, GRPR, GSTM3, GSTM5, GUCY1B1, H2AC19, HLA-C, HLA-DPA1, HLA-DQA1, HRAS, IFNA10, IFNA21, IL17B, IL19, IPPK, IQGAP1, ITGA9, ITPR3, JAK1, KCNJ6, KCNMB2, KLK3, KNG1, LAMA1, LEPR, LY96, MAPK1, MAPK8, MFSD8, MLX, MMP2, MRPL16, MSI2, MT-CO1, NDUFS7, NDUFS8, NFATC2, NFKBIE, NME7, NOS3, NUDT19, OLR1, OR1L6, PARD3, PCK1, PDE1C, PGS1, PIK3CA, PIK3CB, PIK3R2, PIK3R3, PLCB1, PLCB4, PLCG2, PLPP3, POP5, PPP1CB, PPP2R5E, PPP3CA, PRKACA, RAC1, RAC2, RAPGEF3, RGS2, RPS6KB1, SDHB, SETDB1, SGCA, SGCG, SGK3, SHANK2, SLC44A1, SLC6A3, SLCO1C1, SPDYE5, STAT5A, STRADB, SYK, TAB1, TK2, TP63, TPH2, TRAK2, TRPC1, TXN2, TXNDC5, UGT1A8, UTP14C, VEGFC, VEGFD, WIPI1, WNT3, ZMAT2, ZNF30

Column: 41467_2024_48953_MOESM6_ESM.xlsx-Table_S3-4-Unnamed_74
Genes (148): ABL1, ABL2, ACACB, ADIPOR1, ARF6, ATP5MF, ATP6V0A2, ATP6V1H, AXIN2, BIRC2, BIRC3, BMP8B, BRAF, CACNA1A, CACNA1C, CACNA1F, CACNA1I, CACNA1S, CACNG3, CASP9, CCL21, CCL4L2, CCNB1, CD1C, CD34, CD36, CD38, CDK6, CDKN2B, CEBPB, CFLAR, CLDN18, COL4A6, COX7B2, CPT1B, CREM, CTNNA3, CTSO, CUL1, CUL5, DAGLB, DEFB103B, EDC3, EIF2AK3, FADS2, FCGR2B, FGF2, FGF4, GABBR2, GABRB2, GNAI1, GNG12, GNG13, GRM4, GSTM2, GSTM4, H2AB1, H2BW2, HAMP, HLA-A, HLA-DQB1, HLA-DRA, HRAS, HRH1, HRK, HSPA8, IFNAR1, IFNAR2, IFNGR1, IKBKG, IL12A, IL18R1, INPP5J, IRS4, ITGA10, ITGA5, ITGAX, ITPR1, ITPR2, JAK2, JUN, KAT2A, KCNJ2, KCNJ9, KCNMB1, KLRC1, KMT2A, LCP2, LPAR1, MGST3, MPV17, NDUFS5, NDUFS6, NFATC1, NFATC3, NOP58, NPPA, OR1L4, PABPN1L, PATJ, PER3, PIK3CA, PIK3CD, PIK3R2, PIK3R3, PIK3R5, PIM1, PLA2G12A, PLCG2, POP4, PPP2R2B, PPP2R2D, PPP2R5D, PPP3CB, PRKACB, PRKACG, PRKCA, PTH1R, PTPRF, RAPGEF4, RBPJ, RHOA, RPL9, RRM2B, SEC31A, SGPL1, SLC4A2, SNAI2, SNRNP70, SNX4, SOCS1, SOS1, SPDYE4, SPHK2, STAT1, TCIRG1, THBS3, TLR4, TSHB, UGT1A6, UGT1A7, UGT2B11, VCL, VEGFC, WIPI2, WNT4, WNT8A, WNT9A

Column: 41467_2024_48953_MOESM6_ESM.xlsx-Table_S3-4-Unnamed_75
Genes (139): ACTG1, ADCYAP1, ADRA1A, ARHGEF1, ATP5PF, ATP6V0A1, ATR, BDKRB1, BDKRB2, BIRC3, BRAF, CACNA1D, CACNA1F, CACNA1S, CALHM1, CAMK2G, CASP9, CCL11, CCL20, CD1B, CD3G, CLDN17, CPT1A, CREB5, CUL3, CYC1, DHX15, DIABLO, EDC4, EDN2, EIF4EBP1, ERBB2, ESPL1, FAT4, FGF3, FGF5, FMOD, GABARAP, GABRB1, GDF7, GIPR, GNG12, GRIK4, GRIN2B, GRM1, GSTT2, H2AC18, HLA-B, HLA-DQA2, HLA-DQB1, ICAM1, IFNGR2, IKBKB, IKBKG, IL12B, IL15, ITGA11, ITGAL, ITGB1, ITGB2, ITPR2, ITPR3, JAK1, JMJD1C, JUN, KCNK9, KCNMB2, KLRC2, KRT14, LIF, LPO, MAPK3, MAPK9, MEP1A, MLYCD, MRPL1, MYLK, NCR1, NDUFC2, NDUFS4, NDUFS5, NDUFS7, NDUFS8, NOS2, NOS3, NPPB, NR4A1, NT5C1B, OAS3, OR1L3, PCK2, PDE1B, PIK3CB, PIK3R2, PLA2G12A, PLA2G12B, PLD2, PLPP2, PPP2R2A, PPP2R2C, PPP2R5C, PPP3CA, PPP3CC, PRKACA, PSAP, PSEN1, RAB33B, RAC2, RBPJ, RDX, RHOA, RHOQ, SDHC, SEC63, SFTPD, SGCD, SGK1, SHC3, SHH, SMC1B, SNX5, SPDYE6, SPHK1, STAT3, STING1, SYK, TCF7L2, THBS2, TNFSF10, TNNI3, TRADD, TYK2, UGT1A5, UGT2B10, UTP6, VAV2, VEGFD, VSIG4, ZNF479

Column: 41467_2024_48953_MOESM6_ESM.xlsx-Table_S3-4-Unnamed_76
Genes (139): A2M, ACACA, ADIPOR2, ADRB1, ANAPC4, ATF4, ATP6V1C2, AXIN1, BCL2A1, BIRC2, BMP8A, CACNA1F, CACNA1H, CACNG1, CACNG4, CASP8, CCL13, CD14, CD1A, CD28, CD33, CD3E, CD3G, CDK4, CDKN1B, CLDN15, COL6A6, CRHR2, CSNK2A2, CUL2, DEFB103A, DHX16, EDN1, ELK1, FCER1A, FGF6, G6PC3, GAB2, GABRA1, GATA4, GIT1, GNAI2, GNG11, GNG13, GRIK5, GRIN1, GSK3B, GSTM1, H2AB2, HLA-DQA2, HLA-G, HSP90AB1, HSPA2, HSPA9, HTN1, IDS, IFNG, IGF1R, IL12A, IRAK1, ITPR3, KCNMB3, MAPK8, MBOAT7, MGST1, MMP9, MRAS, MRPL13, MTREX, NDUFC1, NDUFS3, NDUFS4, NDUFS6, NDUFS7, NFATC1, NFATC4, NFYA, NLK, NODAL, NPR1, OR1L1, P2RY2, PABPN1L, PCK1, PDE1A, PDE3B, PDGFA, PDGFB, PER2, PIK3CA, PIK3R3, PLA2G12B, PLCB2, PLCG1, PLD1, PLD2, PLIN1, PLPP1, PPARA, PPP2R5B, PPP3CB, PPP3R1, PRKACB, PRKACG, PRL, RAG1, RANBP1, RAPGEF4, RPP30, RRAS2, RRM2, SERPINB13, SGCB, SIL1, SMC1A, SNAP23, SNX2, SPHK2, SSH3, STAT2, STAT3, STAT5A, TBK1, TCF7L1, TCF7L2, TNFAIP3, TNFRSF1A, TNFSF13B, TPH1, TUBB, UGT1A4, VEGFA, VTN, WAS, WNT9B, XCL1, XDH, ZNF599, ZYX

Column: 41467_2024_48953_MOESM6_ESM.xlsx-Table_S3-4-Unnamed_77
Genes (136): ADRB2, AMHR2, ANAPC5, ARNT, ATG101, ATP2B4, ATP5F1D, ATP5PD, ATP6V0A2, BDKRB2, BRAF, CACNA1B, CACNA1F, CACNA1I, CACNA1S, CACNG5, CASP3, CASP8, CCDC12, CD3D, CD3E, CD40, CD59, CDK2, CDK4, CELA3A, CPT1B, CSNK2A1, CST5, CTSK, CTSL, EDN3, F3, FCER1G, FGF2, FGF4, FGF7, FXYD2, GNG12, GNG13, GPHN, GSN, GSPT2, GSTM3, GSTT1, GTF2H1, H3C1, HCST, HLA-DMA, HLA-DQA1, HNF4A, HTR4, ICAM1, IFNA10, IFNG, IL12B, IL18, IL1A, IL6R, IRF3, ITGA2, ITGA8, ITGB8, ITK, ITPR1, ITPR2, ITPR3, JUP, KRT13, LAMA3, MAOB, MAPK1, MAPK3, MAX, MBOAT2, MRPL14, NDUFS2, NDUFS3, NDUFS5, NDUFS6, NEDD4L, NFATC3, NFKB1, NOS2, NUDT16, OR5T3, PDE3A, PGAM1, PHAX, PIK3CB, PIK3R2, PIK3R3, PIK3R5, PLAU, PLCB3, PLCB4, PLD1, PORCN, PPP2R5A, PPP2R5E, PPP3R2, PRKACA, PRKACG, PTPN11, RAF1, RAG2, SCN9A, SDHA, SEC62, SGCA, SHC4, SNX3, SPHK1, SSH1, STAT3, STK11, TBK1, TCF7L1, TGFA, THBS4, TNFRSF13C, TNFRSF1A, TRADD, TRAF3IP2, TUBA1C, TXN, UGT1A3, UGT2B15, VDR, VEGFB, WAS, WASL, WNT2B, WNT7A, WNT9A, ZNF114

Column: 41467_2024_48953_MOESM6_ESM.xlsx-Table_S3-4-Unnamed_78
Genes (137): AAAS, ANAPC7, AP2M1, APBB1IP, ARRB2, ASIC3, ATP2B3, ATP5PB, ATP6V0A4, BCAR1, BRCA1, BRCC3, CACNA1H, CACNA1S, CACNG6, CCL4L1, CCR5, CD36, CD3D, CDC42, CDK2, CELA3B, CHUK, CLDN14, CLDN19, COX6C, CPT1A, CR1, CST4, CTSD, CTSZ, CUL1, CXCL2, CYCS, DCPS, DDB2, DUSP9, EIF4E, ELK1, FASLG, FGF5, FGF8, GAB1, GART, GNAI3, GNG10, GNG13, GRIK2, GRM5, GSTM2, GTF2H2, H2AB3, H2AC25, HACL1, HIF1A, HLA-DMB, HLA-E, HRAS, IBSP, IL10, IL13RA1, IL25, IRAK1, IRF9, ITGAV, ITPR2, ITPR3, KCNJ5, KCNMB4, KCNN1, LAMA2, LAMA3, LCP2, MAOA, MAPK9, MBL2, MBOAT1, MC2R, MCM4, MRAS, MTM1, MTOR, MYH6, MYLK, NDUFS2, NDUFS4, NDUFS5, NEU1, NFATC2, NMB, NOS1AP, OPRM1, OR5T2, OSMR, PATJ, PAX6, PDE4C, PDGFRB, PGAM2, PIK3CA, PIK3CD, PIK3R2, PLAT, PLCB1, PPP2R5D, PPP3CA, PPP3CC, PPP3R1, PRKACG, PTCH2, RAC3, RBM17, ROCK1, RPL7, RRAS, SIRT1, SKP1, SKP2, SMG6, SNX1, SPDYE2B, SSH2, STAT1, TAS1R1, TGFBR1, TNFSF10, TUBB2A, UGT1A1, UGT1A9, UQCRQ, UTP4, VEGFA, WASF1, WNT16, WNT7B, YWHAE, ZNF235

Column: 41467_2024_48953_MOESM6_ESM.xlsx-Table_S3-4-Unnamed_79
Genes (128): ABCD1, ABL1, ADA, ADIPOQ, AKT1S1, ALOX15, APAF1, AREG, ASIC4, ATP2B2, ATP5F1E, C1QC, CAMK4, CCL4L2, CCL5, CCNE2, CD247, CD55, CDKN1A, CHAD, CHRD, CIITA, CLEC7A, CLTCL1, CR2, CST3, CSTF2T, CXCL1, DMD, DNM1, EFL1, ELK1, ESPL1, FGF6, FGF9, FN1, GABBR1, GCGR, GJA1, GLUD1, GNAI1, GNAO1, GNG12, GNG13, GRIK3, GSK3B, GTF2H3, H2AC20, H3C2, HLA-DMB, HLA-F, ICAM1, IFNA21, IFNGR1, IGF1R, IL10, IL12A, IL1A, IL1B, IRF3, ITPR1, ITPR2, ITPR3, JUN, KCNE3, KCNMB4, KITLG, KLHL13, KRAS, KRT12, LAMA5, LBP, MAP2K7, MAPK8, MAPK9, MCM5, MRAS, MRPL11, MT-ND4L, NCBP2, NDUFS1, NDUFS3, NFATC1, NOS3, NPPC, OR5T1, PABPC4L, PCK2, PDE3B, PDE4B, PDGFRA, PDPK1, PECAM1, PER1, PFKL, PIK3R3, PLAAT3, PLCB4, POLK, POMC, PPARA, PPP3CA, PPP3CB, PRKACB, PRKACG, PTGS2, PTK2, RALGDS, RAP1A, RHOA, ROCK2, RRM1, SHC1, SLC25A31, SLC7A5, SULT1A4, TAS1R3, TGFBR1, TIMP3, TLR2, TLR9, TNNI3, TPR, TRPM2, WASL, WNT9B, WWC1, ZNF234

Column: 41467_2024_48953_MOESM6_ESM.xlsx-Table_S3-4-Unnamed_80
Genes (129): ABCD2, ACTG1, AGFG1, ANAPC1, ANAPC10, ASIC1, ATG4D, ATM, ATP6V1C1, BCL10, BRAF, C1QB, C3, CACNG1, CACNG2, CALR, CCNA2, CCNE1, CD28, CDK2, CLDN18, COL4A1, COX6B1, CPB2, CSNK2A3, CTSK, CYP11A1, DNM2, DPF1, DUSP7, DUSP9, EFNA2, ELK4, EPS15, EXOC7, FADD, FCGR2A, FGF7, GABRA6, GNAI2, GNG11, GNG12, GNGT2, GRIN2A, GSTO2, GTF2H4, GUCY2D, H2AC21, HLA-DQA2, HSP90AA1, HSPA6, HTN3, IFNG, IFNGR2, IKBKB, IL1B, ITGB8, ITPR2, KAT2B, KCNJ6, KCNN2, KITLG, KSR1, LAMA2, LCP2, LMNB1, LPIN1, LTBR, MAPK3, MAPK8, MC2R, MME, MMP9, MRPL12, MT-CYB, MTOR, NDUFS2, NDUFS4, NOS3, OR6V1, PCK1, PDE4A, PDPK1, PIK3R2, PIK3R3, PIK3R6, PLA2G15, PLA2G6, PLCB2, PLCB4, PLCG2, PLCZ1, PLD2, POM121C, PPIF, PPP1CA, PPP3CC, PPP3R1, PPP3R2, PRKACA, PRMT1, PTCH1, RAC1, RAP1B, REG4, REL, RRAS2, SCTR, SEC31B, SERPINB10, SHC2, SMG7, SOS2, STAT3, STAT5A, SYNPO, TAS1R2, TBK1, TGFBR2, THBS1, TNFRSF1A, TNFSF11, TNXB, TUBA1B, UGT1A8, VAV1, VEGFA, WASF2, ZNF597

Column: 41467_2024_48953_MOESM6_ESM.xlsx-Table_S3-4-Unnamed_81
Genes (132): ACAA1, ACP5, ACTA2, ACVR1C, ACVR2B, ADIPOQ, ANAPC2, ARHGEF1, ASIC2, ATP2B1, ATP5ME, ATP6V0A1, BCL2, BUB1B-PAK6, C1QA, C8A, CACNA1S, CAMK1D, CAMK2G, CARD9, CCL4, CCNA1, CCNE2, CCR5, CD244, CDK1, CDK2, CHUK, CLCF1, COL17A1, COL4A3, COX6B2, CPT1C, CSNK1A1, CTLA4, CXCL3, CYCS, DDB1, DNM3, EFNA1, EXOC2, FCGR2B, FCGR2C, FGF1, FGF8, GABRA5, GLUD2, GNA11, GNAI3, GNG10, GNGT1, GNGT2, GPAM, GSPT1, GSTM1, GSTO1, GUCY2C, H3C1, H3C8, HLA-DPA1, HLA-DQA1, HMOX1, HSPA8, HTR2C, HTR7, ID1, IL11RA, IL13RA2, IL1B, INPP5D, IP6K2, ITGA2B, ITGA6, ITGAV, ITGB7, ITGB8, ITPR3, KAT2A, KCNN3, KIT, KRT10, LAMA4, LAMA5, MAP2K6, MAPK1, MAPK3, MAPK9, MEF2A, NDUFB11, NDUFS3, NEDD4, NOP56, NUP62, OR10G7, PDPK1, PIK3CB, PIK3R2, PIK3R3, PLAU, PLCB3, PLD1, PPP1R12A, PPP2R3A, PPP2R5A, PPP3R1, PPP3R2, PRKACA, PRKACB, PRKACG, RAPGEF1, RHOA, RHOBTB1, RIPK1, RPL8, RPS6KB2, RRAS, RRAS2, SCN1B, SEC13, SIRT1, SLC25A4, SOD1, SOX17, SULT1A3, THY1, TP53BP1, VAV2, VEGFA, WASF3, WNT7A, WNT9A, ZNF233

Column: 41467_2024_48953_MOESM6_ESM.xlsx-Table_S3-4-Unnamed_82
Genes (130): ACVR2A, ATG4C, ATP2B4, ATP6V0A4, ATP6V1C2, BAK1, BRAF, C8B, CACNA1S, CACNG3, CASP1, CCL3, CCNE1, CCNE2, CD27, CLDN17, CLDN19, COL4A2, COX7C, CPB1, CPT1B, CST2, CTSH, CX3CL1, CYLD, DCT, DPF3, DUSP1, DUSP8, EDN1, EIF4EBP2, ETNK2, FCGR1A, FGF9, FSHB, G6PC2, GNGT1, GP1BB, GRIK1, GRIN2A, GUCY2F, H3C10, H3C2, HLA-DPA1, HLA-DPB1, HLA-DQB1, HSP90AA1, HSP90AB1, ICOS, IFNA21, IL11, IP6K1, IRF9, ITGAV, ITGB7, ITPR1, ITPR3, JUP, KCNMB1, KCNN4, LAMA4, LAT, LTBP1, MAP2K7, MAPK8, MAPT, MCM6, MED17, MEF2D, MRAS, MRPL20, MYL12A, NCBP1, NCK1, NDUFAB1, NDUFB10, NDUFS1, NDUFS2, NTRK1, OR10G6, PCK2, PDGFD, PDPK1, PIK3CA, PIK3CD, PIK3R2, PIK3R3, PKM, PLCB1, PPP1CB, PPP1R12B, PPP2CB, PPP2R3C, PPP2R5C, PPP3CB, PPP3R2, PRKACA, PRKACB, PRKACG, RAB11A, RAP1A, RAPGEF2, RAPGEF5, RASSF1, RBM28, RHEB, RPS6KB1, RRAS, SNX6, SOD2, SOS2, SP1, SPHK2, STAT1, STAT3, TH, TNC, TNFRSF11A, TNFSF13B, TRPM7, TUBB2B, UBE2J1, UGT1A7, UGT2B17, VAV3, VEGFB, WNT7B, YWHAG, ZEB1, ZNF596

Column: 41467_2024_48953_MOESM6_ESM.xlsx-Table_S3-4-Unnamed_83
Genes (129): ACTR3, ACVR1B, AKT1S1, ANAPC11, AP4S1, ATG4B, ATG5, ATM, ATP2B3, AXIN2, C8G, CACNA1S, CACNG4, CALY, CAT, CAV3, CCL3, CCNE1, CD22, CD44, CHUK, COL15A1, COL4A5, COXFA4L2, CPT1A, CST1, CTTN, CXCL5, CYCS, DECR2, DMD, EDN2, EFNA4, EGFR, EIF4EBP3, FBP1, FCER1G, FMO1, FOS, GABRA4, GLUL, GNG11, GP1BA, GPR119, H3C11, HKDC1, HSPA2, HSPA6, HTR2A, ICAM1, IFNG, IFNGR1, IL10, IL10RB, IP6K3, IRF9, ITGA10, ITPR1, JUN, KITLG, KRAS, KRT19, LAMA1, LPCAT4, MAP2K7, MAPK3, MCM7, MED16, MEF2C, MEN1, MMP13, MSTN, MT-CYB, NDUFB9, NDUFS1, NDUFS8, NFKBIB, NGF, NPR1, NR1H3, NXT1, OR10G9, PCK1, PDE3B, PELO, PIK3CD, PIK3R1, PIK3R2, PIK3R3, PIK3R6, PIKFYVE, PIP5K1A, PLCB4, PLCG1, PMAIP1, PPP2R2B, PPP2R3B, PPP2R5B, PPP3CA, PPP3CC, PRKACA, PRKACB, PSD, PTEN, RAB5C, RAC1, RAP1A, RAP1B, RAPGEF3, RASSF2, RGS2, RPS16, RYR2, SKP1, SLC18A3, SOS1, STAT5A, TBK1, TGFBR1, TNFSF11, TRPM5, TSPAN7, UCP1, VEGFB, WNT16, WNT9B, YWHAE, ZEB2, ZNF112

Column: 41467_2024_48953_MOESM6_ESM.xlsx-Table_S3-4-Unnamed_84
Genes (126): ARHGAP35, ATG4A, ATP2B2, ATP6V0A2, ATP6V0D2, BCL2, BMP4, CACNG2, CACNG5, CALR, CAMK2G, CAMK4, CCL2, CCL7, CDC42, CDC5L, CDK5, CDKN1B, CNTNAP2, COL11A2, COL4A4, COX6A2, COX7B, CRLF2, CTSG, CTSW, CXCL8, CYCS, EIF3CL, EIF4E2, EPOR, FCGR3A, FIP1L1, FMO2, FOS, GAB1, GAPDH, GBF1, GNAO1, GNG10, GNGT2, H3C12, H3C8, HCLS1, HLA-DRA, HRAS, HSPA5, HTR2B, IFNA21, IFNA6, IFNGR2, IL10RA, IL12B, IL15, IL1A, INS, IRF7, ITGAM, JUN, KCNJ12, KCNMB2, KCNQ1, MAP2K7, MAPK1, MAPK3, MCM2, MED13, MGLL, MMP16, MMP2, MOS, MRPL4, MTOR, NCK2, NCOA3, NFKBIA, NPR2, NR1H2, OR10G8, PAX8, PDE4D, PDPK1, PFKL, PIK3CB, PIK3CD, PIK3R2, PLA2G10, PLA2G2E, PLCB2, PLCB4, PLCG1, PLCG2, PPARA, PPARG, PPP2CB, PPP2R2A, PPP2R5E, PPP3CA, PRB2, PRKACA, PRKACB, PRKCZ, PTGS2, PTK2B, RAD9A, RAP1A, RAP1B, RAPGEF1, RASAL1, RHOA, RHOBTB2, RPS6KB2, RYR3, SACM1L, SGPP2, SHC3, SOCS3, SOS2, SOX2, STAT1, SYK, TACR3, TGFBR2, TRIM5, YWHAB, ZNF595

Column: 41467_2024_48953_MOESM6_ESM.xlsx-Table_S3-4-Unnamed_85
Genes (124): ACTA2, ACTR2, ALOX12, AP1M1, ARID2, ARRB1, ATP2B1, ATP5PO, ATP6V1F, ATR, AXIN1, AXIN2, CACNG6, CAMK2D, CASP8, CAV2, CCL28, CCNG1, CD1D, CDKN1B, CHUK, CLDN18, CLDN7, COL13A1, COL4A6, COX7C, CSNK1A1, CTSV, CXCL12, DNM1L, EFNA3, EIF2B2, EIF4E2, FADD, FBP2, FCGR3B, FMO3, FOS, G6PC3, GABRB3, GMPR, GNAI1, GNGT1, GNGT2, GSK3B, H3C10, H3C3, HBEGF, HLA-DQB1, HRAS, HSP90AB1, HSPA6, IFNA5, IFNA6, IL13, IL17A, IL1B, IRAK2, IRF9, ITGB7, ITPR2, JMJD7-PLA2G4B, JUN, KCNJ9, KIT, KRT18, LAMA1, LPCAT3, MALT1, MAP2K7, MAPK1, MAPK3, MED12, MEIS1, MTOR, NDUFB8, NDUFC2-KCTD14, NDUFS7, NLGN2, NOS2, NPPA, NXT2, OR11H1, PGAM4, PIK3C3, PIK3CA, PIK3CB, PIP5K1B, PLA2G10, PLCB3, PLCB4, PLCG2, PPP1CC, PPP1R12A, PPP2CA, PPP2R1B, PPP2R5D, PRB1, PRPF40B, RAC2, RAD9B, RAP1B, RAPGEF6, RARB, RASAL2, RASSF4, RHOA, RPS15, RPS6KB1, RPS6KB2, SCD5, SHC4, SLC38A3, SPHK1, SSR3, SYK, TACR1, TBK1, TLR7, TNFRSF11B, TRPM4, UBE2J2, WWP1, ZNF473

Column: 41467_2024_48953_MOESM6_ESM.xlsx-Table_S3-4-Unnamed_86
Genes (122): ADK, AP2B1, APPL1, ATM, ATP6V1C1, AXIN1, CASP7, CAV1, CCDC6, CCL2, CD14, CD40, CD44, CDC42, CDKN1A, CDKN1B, CLDN6, COL3A1, COL4A1, COMP, COP1, COX6A1, CTRB1, CTSB, CTSF, DEPDC5, DMBT1, EIF2B1, EP300, ETNK1, F2RL1, FLT1, FMO4, FN1, GABRB2, GABRE, GHRL, GNA14, GNAI2, GRK2, GSK3A, GSTM5, H2AJ, H3C11, H3C4, HRAS, HSPA8, ID1, IFNA5, IKBKB, IL10RB, IL12A, IL18R1, IL2RA, IL6, IRAK3, IRAK4, IRF7, ITGA11, ITPR1, ITPR3, JUN, KCNJ14, KCNQ1, KRAS, LMNB2, MCM3, MDM2, MED14, MMP7, MRAS, MRPL21, NDUFB7, NDUFB9, NDUFS6, NPPB, OR11H2, PAPOLG, PDE2A, PDPK1, PIK3C3, PIK3CA, PIK3R1, PIK3R5, PLCB1, PLCB2, PLCG1, PNPLA2, POMC, PPARG, PPP1R12B, PPP2R3A, PPP2R5A, PPP3CB, PRKACA, PRKACB, PRPF40A, PTGS2, PTHLH, RAB7A, RAPGEF3, RAPGEF4, RASSF6, RIPK1, RPS6KB1, RYR1, SGPP1, SHC1, SLC10A1, SLC8A1, SOS1, STAT2, TACR2, TBC1D4, TBXA2R, TGFA, TLR4, TREM2, UBB, WNT9A, ZAP70, ZNF230

Column: 41467_2024_48953_MOESM6_ESM.xlsx-Table_S3-4-Unnamed_87
Genes (115): ABI2, AP1M1, APAF1, BRAF, CACNG3, CAMK2A, CAMK2D, CASP10, CASP9, CCL27, CD3G, CD63, CDKN1B, CHUK, CLDN17, CLDN5, COL4A3, COX5A, CSNK1A1, CTNNB1, CTSE, CTSG, CTSS, ECSIT, EDN3, EIF2AK2, EIF4EBP1, FMO5, FXYD2, GABRD, GMPS, GNA15, GNAI3, GNGT1, GNGT2, GSK3B, GSTM4, H3C12, H3C6, H4C15, HLA-DMA, HLA-DPB1, IFNA8, IKBKB, IL10RA, IL18, IRAK1, ITPR1, ITPR2, IZUMO1R, JAK3, JMJD7-PLA2G4B, KCNMB3, KCNQ2, KRAS, KRT17, LCK, MAGOHB, MAOB, MAPK1, MAPK3, MAPK7, MC3R, MMP9, MRPL3, NCOA1, NDUFB6, NDUFB9, NDUFS5, NDUFV3, NFATC4, NLGN3, NOS1, OR11H4, P2RY1, PAPOLB, PIK3CB, PLCB2, PLCB3, PLCB4, PLCG1, PPP2R3C, PPP3CC, PRKACA, PRKACB, RAB7B, RAC1, RAPGEF5, RARA, RASAL3, RBL2, RDX, RHOA, RPP38, RPS6KB2, RYR2, SGK1, SHC2, SHC3, SIRPB1, SKP1, SLC8A2, SMO, SOS2, STAT3, TLR3, TLR6, TNN, TP53BP2, TRIM25, WNT9A, XCL2, YWHAG, ZAP70, ZNF350

Column: 41467_2024_48953_MOESM6_ESM.xlsx-Table_S3-4-Unnamed_88
Genes (114): ACP2, ACVRL1, ATP6V1H, AXIN2, BCL2, BMP8B, BRAF, CACNA1D, CACNA1S, CACNG4, CALR, CAMK2B, CASP3, CCL4, CCR5, CD14, CD3E, CD44, CDKN1A, CLDN4, CNTNAP1, COX4I2, CSTF2, CYP21A2, DAGLA, EIF2AK1, FADD, FBXO43, FCER1G, FHIT, FOXA2, FPR1, GABRE, GNGT1, GNGT2, GSDMD, GSK3A, GSK3B, GSTM3, GSTP1, H2AC19, H4C14, HLA-DQA2, IFNA7, IKBKG, IL19, IL2RA, IMPDH1, IRGM, ITCH, ITPR1, JUN, KCNN4, KCNQ3, KIT, KITLG, KRAS, KRT16, LCK, MAOA, MAPK1, MAPK7, MAPK9, MS4A2, MSN, NDUFA12, NDUFS4, NDUFV2, NFATC3, NFATC4, NMU, OR2M7, PABPC4L, PIK3CA, PIK3CB, PIK3R3, PIK3R4, PIP5K1C, PLA2G2F, PLCB1, PLCB2, PLCB3, PLCG2, PLCZ1, PNPLA6, POLK, PPP2CB, PPP2R2D, PPP2R3B, PPP3CB, PPP3R1, PRKACA, PRKACG, PRPF18, PTGER2, RAF1, RELN, RET, RIPK2, RPS18, RPS6KB1, SKP2, SLC8A3, SOCS3, SOS1, SOS2, SPHK2, TNFRSF1A, TRADD, TYRP1, UBA7, WDR3, WNT9B, ZNF471

Column: 41467_2024_48953_MOESM6_ESM.xlsx-Table_S3-4-Unnamed_89
Genes (121): ACVR2B, AP1M2, ATP6V0A1, AXIN1, AXIN2, BAK1, BBC3, CACNG5, CAMK2A, CAMK2D, CAMK2G, CASP3, CCNE2, CD3D, CD40, CGN, CHRM3, CLDN9, COL11A1, COX4I2, COX7B, CSNK1A1, CSTF1, CTNNB1, CTSD, DOCK2, EIF2AK4, EIF4B, EIF5B, EP300, FADD, FCGR2C, FGA, FLT3, GABRB1, GATA4, GNA11, GNA14, GNAI1, GNAO1, GNGT1, H2AB1, H3C3, H3C7, HBEGF, HDAC1, HLA-DMA, HLA-DQA1, ID3, IFNA2, IL17D, IL1A, IL2RB, IMPDH2, ITPR2, ITPR3, JUN, KCNJ3, KCNQ4, KIR2DL1, KRAS, MAP2K6, MAPK1, MAPK7, MAPT, MTMR14, MTOR, NDUFA13, NDUFB5, NDUFS3, NDUFV1, NEO1, NFATC2, NFATC3, NFATC4, NLGN1, NPY4R2, NTRK2, OR2M5, PAK2, PDE11A, PDE2A, PIK3CA, PIK3R3, PLA2G2C, PLCB1, PLCB2, PNPLA7, PPP2R2C, PPP3CA, PPP3CC, PRKACB, PRPF19, PTEN, PTGER3, PTPN11, RAB11A, RAP1A, RAPGEF3, RAPGEF4, RGS3, RIPK1, RPS17, RPS6KA6, SHC4, SLC38A5, SMURF2, SPHK1, SSR4, TGFBR1, TLR3, TNFAIP3, TNFSF11, TRIB3, TYK2, WAS, WNT4, WNT9B, XIAP, YWHAE, ZNF470

Column: 41467_2024_48953_MOESM6_ESM.xlsx-Table_S3-4-Unnamed_90
Genes (121): ALDH1A3, AP1M2, ATP6V1C2, AXIN1, AXIN2, BCL6, C9, CAMK1G, CAMK2A, CAMK2B, CAMK2D, CCND3, CCR5, CD40LG, CDKN1A, CDKN1B, CGA, CHRM4, CLDN8, COL4A2, CPT1C, CREB3, DAGLB, EIF2AK4, ETS1, FOS, FSHR, GABRD, GNA15, GNAI1, GNAI2, GRK3, GSK3B, GSTM2, H2AC17, H2AC18, H3-5, HDAC2, HEATR1, HLA-DPB1, HMGB1, HOXD10, HSP90AA1, HSPA2, HSPA4, ID2, IFNA1, IFNA21, ITGAV, ITGB3, ITK, ITPR3, JAK1, KCNMB4, KCNN4, KCNQ5, KRAS, KRT15, LIF, MAPK6, MAPK8, MRPL2, NCAM1, NDUFA10, NDUFB4, NDUFB5, NDUFB8, NDUFS2, NFATC1, NFATC2, NRF1, NT5C2, NTRK3, OR2M4, PAPOLA, PIK3CD, PIK3R2, PIK3R3, PLA2G1B, PLA2G2D, PLCB3, PLCG1, PPP3CA, PPP3CB, PPP3R2, PRKACA, PRKG2, PROM1, PTEN, PYGB, RAB11B, RAC1, RAC2, RAP1A, RAP1B, RAPGEF2, RIPK1, RYR2, SCN4B, SHC1, SKP1, SMURF1, SOS1, SOS2, SPTA1, SRC, STAT1, SYF2, TACR3, TGFBR2, TLR2, TLR4, TNFRSF11A, TRPC1, UPF2, VEGFA, WNT16, WNT8B, WNT9A, YWHAB, ZNF43

Column: 41467_2024_48953_MOESM6_ESM.xlsx-Table_S3-4-Unnamed_91
Genes (118): ACVR2A, ASIP, ATIC, ATP6V0A2, BCL2, BRAF, CACNG6, CAMK2A, CASP8, CCL28, CCNE1, CCNG2, CCR3, CD40LG, CHRM1, CHUK, CREB1, CTSC, CXCL8, CYCS, DDB1, EIF2AK3, ERC1, FCGR3A, FOXM1, GLI1, GNAI3, GNAO1, GNRH2, GSTM1, H2AZ1, H3-3A, H3C4, HRAS, HSPA2, ID4, IFNA1, IFNA4, IFNLR1, IKBKB, IKBKE, IL12B, IL17F, IL1B, INS, IRAK4, ITGAM, ITPR1, KIR2DL2, KRAS, LPCAT2, LRRK2, LSP1, MAP2K6, MAP2K7, MRPL9, MYH1, MYH6, NDUFA11, NDUFB3, NDUFB7, NDUFB8, NEDD4, NFATC3, NFX1, NOS2, NR5A1, NRXN2, NTRK1, OR2M3, ORC6, PABPC4L, PAK1, PDPK1, PIK3CD, PIK3R2, PLA2G1B, PLA2G2A, PLCB1, PLCB2, PLCB3, PLCG2, PLXNA3, PPP3CB, PPP3CC, PRKACA, PRKAG2, PRKG1, PRL, PTPRR, RAB11B, RAB7A, RAC1, RAP1B, RHOA, RIPK3, RPS6KA1, RRAS, SEH1L, SHC2, SIPA1, SLC18A1, SLC25A4, SLU7, SOS1, SRC, STAT5A, TACR1, TRPC1, UBE2G2, UGT2B4, UPF1, WASL, WNT16, WNT8A, WNT9A, YWHAG, ZNF44
